Paper: PMC12409077
Gene lists read by software from the paper's tables and supplementary files (Rummagene). Names were converted to human gene symbols, whatever the organism studied; row order is not kept.

Column: MCO2-6-e70341.nxml-TABLE_1-Posttranslational_modification
Genes (10): ALKBH5, FTO, IGF2BP1, IGF2BP2, IGF2BP3, METTL14, WTAP, YTHDF1, YTHDF2, YTHDF3
